Paper: PMC7858142
Source: Rummagene, which extracts columns of genes from supplementary tables. Genes are given as human symbols even where the study used another organism, and not in the table's order.

Column: JDI-12-165-s001.doc-2-Gene
Caption: to an internal reference (U6 transcript). Detailed thermocycling conditions can be found in Tables **S1 and S2**  Table S1 | Refer to the instructions of the microribonucleic acid fluorescence quantitative kit for reaction system in Tiangen. Table S2 | Please refer to the instruction manual of the microribonucleic acid fluorescence quantitative kit for the amplification program in Tiangen. Table S3 | Refer to the instructions of the messenger ribonucleic acid fluorescence quantitative kit for reaction system in Qiagen. Table S4 | Please refer to the instruction manual of the microribonucleic acid fluorescence quantitative kit for the amplification program in Qiagen. Table S5 | All the primers used in real‐time polymerase chain reaction of the target gene. Table S6 | Comparison of patient metrics and biochemical parameters among the three study groups. Figure S1 | Bioinformatics prediction flow chart  Click here for additional data file
Genes (7): FADS1, MAP3K10, PRKAR2B, MAPK14, DUSP14, GAPDH, PEX11A
